Paper: PMC8453198
Gene lists read by software from the paper's tables and supplementary files (Rummagene). Names were converted to human gene symbols, whatever the organism studied; row order is not kept.

Column: fimmu-12-737311.nxml--Target
Caption: Of these, at least 19 trials are investigating combinations with immunotherapeutic modalities discussed above (**Table 2**)  ADCC-mediating IgG1 therapeutic antibodiesCD52PD-L1EGFRGD2CTLA-4CD20HER2/neuCCR4CD19
Genes (6): CCR4 CD19 CD274 CD52 CTLA4 EGFR
